Paper: PMC2529265
Gene lists read by software from the paper's tables and supplementary files (Rummagene). Names were converted to human gene symbols, whatever the organism studied; row order is not kept.

Column: 1471-2172-9-44-S1.doc-0-Gene
Caption: tissue-culture plates at 25,000 cells per well in 50 uL of RPMI supplemented with **1**  Additional file 1Supplementary Table 1. Sequence information for gene-specific probes  Click here for file
Genes (52): ACTB ADAM19 AHNAK AIF1 AIM2 ANXA1 ATP2B4 BACH2 CASP1 CCR7 CD300A CD58 CD63 CLIC1 CRIP1 CYB561 EPHA4 FAS GAS2 GLIPR1 HNRNPAB IL2RB ITGB1 KBTBD11 KLF10 KLF6 LGALS3 NBEA NRIP1 OPTN PECAM1 PHACTR2 POP5 PTK2 PTPRK RAP1GAP2 S100A4 SATB1 SCML1 SCML2 SELL SERPINE2 SLAMF1 SMAD3 STMN1 TBXA2R TNFRSF1B TOX TUBB TUBG1 WEE1 ZNF516
